Paper: PMC2886302
Gene lists read by software from the paper's tables and supplementary files (Rummagene). Names were converted to human gene symbols, whatever the organism studied; row order is not kept.

Column: v1.xml-Table_II-Protein
Genes (7): PTCD2, MRPS27, PTCD3, POLRMT, LRPPRC, PTCD1, PRORP

Column: v1.xml-Table_III-MRP
Genes (5): MRPS18B, MRPL37, MRPL12, KGD4, MRPS34

Column: v1.xml-Table_IV-Official_symbol
Genes (9): MTIF3, MTRF1, MTIF2, MTRF1L, GFM1, TUFM, MRRF, GFM2, TSFM
